Gene lists read by software from the paper's tables and supplementary files (Rummagene). Names were converted to human gene symbols, whatever the organism studied; row order is not kept.

Genes (52): CPNE8, PTHLH, KIF21A, ZNF641, RND1, CSRNP2, NELL2, DBX2, GPD1, RHEBL1, ACVRL1, DAZAP2, RAPGEF3, TMBIM6, SCN8A, FMNL3, SLC38A2, ARID2, LRRK2, ADCY6, FAM186B, ARF3, KCNH3, CCDC184, FAM186A, TUBA1A, DRC2, LMNTD1, ATG101, ENDOU, NR4A1, ALG10B, TUBA1C, SLC38A4, WNT10B, TFCP2, ADAMTS20, GXYLT1, PDZRN4, SLC2A13, PKP2, PPFIBP1, KLHL42, RASSF8, TWF1, ETFBKMT, ANP32D, DDX23, IPO8, ACVR1B, BHLHE41, PPHLN1
Column: 659TableS2.xlsx-TableS2-Supplementary_Table_2_Gene-based_association_results_for_rare_variant_analysis_in_the_chr12_region
Caption: Click here for additional data file

Genes (9): ZNF641, NELL2, ALG10B, FAM186A, GXYLT1, SLC38A4, PPFIBP1, PKP2, SLC2A13
Column: 659.nxml--Unnamed_0
Caption: the replication families (P < 0.10). Summary results for these genes are shown in **Table 4**  Gene-based association results for rare variant analysis in the chr12p11 region, for genes with P < 0.05 in the Dominican families and P < 0.10 in the replication families or NOMASGeneNELL2PKP2ALG10BFAM186AZNF641PPFIBP1SLC2A13GXYLT1SLC38A4

Genes (5): FAR2, BICD1, RACGAP1, SLC38A1, ARID2
Column: 659TableS3.xlsx-TableS3-Supplementary_Table_3_CV_association_results_for_LVM_candidate_variants
Caption: Click here for additional data file

Genes (13): ARID2, PDZRN4, FAR2, SLC38A1, CCDC91, DDX11, BIN2, RACGAP1, SOX5, ITPR2, TMTC1, BICD1, SLC2A13
Column: 659TableS4.xlsx-TableS4-Supplementary_Table_4_Gene-based_RV_association_results_for_LVM_candidate_genes
Caption: Click here for additional data file

Paper: PMC5919734
